Source: Rummagene, which extracts columns of genes from supplementary tables. Genes are given as human symbols even where the study used another organism, and not in the table's order.

Genes (2138): ESRP1, ZNF557, MYO19, GULP1, SERF1A, KLHDC7B, SLC16A2, NKTR, PCBD1, RNPEP, FURIN, ITPKA, SMAP1, ATRX, METTL2B, CARM1, PPIL4, PRDM1, CHM, NSD2, CMTM3, ZNF121, BRD1, TLN1, MPV17, BTG1, TBC1D10A, PARP14, SHC2, ZNF714, DHX16, ZNF436, ILF2, ZNF730, BTBD16, KRT17, INPP5B, KANK1, EFNB1, GRINA, BCL3, ECHDC2, TLNRD1, TSPAN13, RTL8A, AP1S1, ACVR1C, WNT5B, DCXR, IFIT1, RLIM, HK1, FLYWCH1, GOLGA6A, NOXO1, PLEKHM1, CLIP1, PTPRA, NPM1, TRAF1, YWHAQ, HECTD1, RASD1, SOCS1, PKMYT1, CCDC88B, TBC1D10B, CDCA7, DUSP10, MTF1, MPZL1, TMED1, SLC35A2, ITGB7, CFH, SERPINA1, SLC25A13, PAFAH2, TNNI2, OLFM2, RNF11, ZFP62, RBM10, DLG3, TRIM22, PPP1R13L, PLEKHB1, TCF7, SOX15, VCX2, PTPN2, KLHL33, AARSD1, PMS1, UBE2L3, HSP90AB1, CALB1, THAP7, FAAH, HSPG2, SUMO1, NUDT16, HMX1, ACOX1, INPP5D, WNT7A, CUZD1, ZNF563, ADRB2, HMG20A, HES4, MAP3K12, SPRED1, RBP1, PLAAT2, CLEC4G, FUBP1, SEMA3A, SPRR2B, MRGPRX3, LRFN1, HDGF, DCK, PTPN6, ZER1, ZNF44, BTG2, HDAC1, CFAP53, PABPC1, CCND2, ZBTB42, ANG, FOXJ3, ZNF502, MAP2K4, TRIM17, STAG1, MLF1, MX1, DOP1A, ANKRD2, KRTAP4-1, HSPH1, RPS4X, NF2, YEATS2, ZNF230, ATAD5, KRTAP4-7, MYH14, RAB10, DBNDD2, ADAR, KDM7A, ZNF626, SP2, SMAD3, ANXA1, SPRY2, REST, ZSWIM4, HSD17B6, MIB1, ITGB5, ZNF470, GABARAPL2, RCC1, ZNF232, H2BC21, TPST1, BUB3, CTSV, ZNF136, ANP32A, BPTF, SLC29A2, ITGA3, EP400, ZNF418, CYP2B6, UBE2O, PRRG2, RASGRP2, PLA2G4D, UGT1A6, FUCA1, EHMT1, ACAA2, GAS2L2, HGFAC, MYBL1, ZNF202, DES, FBXO6, RAC1, ZNF670, LAMC1, ISG20L2, GPX1, UBR1, SNX1, THNSL1, CLIP2, ZNF550, ZNF25, POLH, ZMYM2, EZH2, ZNF845, ZNF441, ETS2, CYGB, ZNF219, VPS37B, H3C6, DHRS4, S1PR1, FLII, LRP11, LCE3A, EIF3C, TNIP1, TCTN1, MAST2, TNFRSF14, KRTAP10-6, NCOR1, ZNF677, IQGAP1, ACP2, TIMM23, NAT1, CDKL1, TCEAL8, TATDN1, PHF2, EML2, CAPRIN1, SLC25A23, BCKDK, ERBB2, GSTM2, WWC1, PABPC1L, KLK5, DEPDC1, ACTN4, PGAM1, ZNF225, DENND4B, SECISBP2, STX1A, CALM1, COPS2, SLC39A10, ATG16L2, LCE1A, CDK5R1, ACAP2, HYAL1, ADAP1, KBTBD2, SLC35E3, PRSS22, S100A6, YIPF4, ACE2, RAP1A, CWF19L1, FBLN1, GGA1, LAMP1, PCDHGA2, ICAM1, TMEM167A, KRT7, RNF125, NENF, PARP1, LCE3D, RIN2, WFDC2, ZNF562, GSTA2, ARSA, ADIPOR2, CHCHD10, IKBKG, PCSK4, MAPK10, ZNF197, EHHADH, ZNF160, EPN2, ZNF425, GJA1, TBC1D8, PSG2, GNG7, ZNF274, LMAN1, JUNB, FBLIM1, CRCT1, SLC25A12, HEXIM1, H2AC13, FARP1, CBX7, TNFSF12, ZNF564, ACTG1, CXCL5, EHD2, FAS, H2BC17, ARHGEF11, ATP2C1, ADAMTS14, GSTT2, RNF13, PALM2AKAP2, YTHDF1, BET1, FEM1A, SERINC3, G2E3, KLC1, TBP, STAG2, SPRR2D, KIF24, USP11, RAB27A, ATP6V0E1, FSD1, ASCC3, DNAJB2, GRK2, KCNK15, ANK1, RPS4Y1, PTPN1, KCNMA1, ERI1, THBS1, TBC1D13, SH3BGRL2, ETHE1, TGM5, H3C13, SLC25A10, TCEA2, MED25, PIP5K1C, TMEM151A, PILRA, DECR1, MICAL2, CREB3L1, KHNYN, IL1R1, ETS1, H4C4, ZNF721, SAMD4A, FAM193A, IVNS1ABP, PCGF2, DUSP6, TUBA1B, TMPRSS4, CSNK2A1, ROCK2, CTAGE4, ERLEC1, PARP2, EPCAM, PNPLA3, CYP11A1, BMI1, ARSI, LTB4R, PRKACA, ZNF257, GPC3, NECAP1, HDHD2, SRPK2, ZNF432, FEM1C, GPC4, GOLGA8A, TRAF2, ZNF813, NFKBIB, UBE2S, ZNF175, PIK3R2, KCTD10, SEC24A, SLC25A39, PER1, DGKD, SNX19, KIF14, LYPD3, RAP1B, LYST, CDH13, GBP3, LMAN1L, TMEM14B, DYNC2I2, ZNF382, DIAPH1, ZNF669, HIPK2, PASK, EXOSC7, MICAL1, ARL5B, CAPNS2, ZNF90, ARF1, SAMD9, DIPK1A, B4GALT3, CD151, ZMYM3, MRGPRF, LRCH3, ADIPOR1, DEPDC1B, ZNF613, OSBP2, H3C4, GCK, ZNF324B, RANBP10, PDCD6IP, ALG10, CASP4, GJC1, PDE4D, DSG2, ZNF623, RPS6KC1, CUL2, MCTP1, CUL1, TMC5, CKS1B, THBS2, DUSP12, CD68, NR1H2, COL5A1, BLM, AVP, IGSF3, GRB10, BACE2, SORCS2, IFI27L1, ME1, REEP5, ZNF215, CADM4, CCDC186, EIF1, ERI2, RIGI, HYCC1, SLC13A3, GMEB1, HOXC12, PGGT1B, GPRC5B, EXOSC8, PTPRC, ZNF530, MORF4L2, OAS3, ARMCX6, KBTBD11, FOSL1, EVI5L, HNRNPAB, AGO1, ATF2, BMP2, CEACAM1, ZNF227, PANK1, CCND1, CSNK1A1L, DHX38, HAS1, PCDHGB4, FIGN, ZFX, MBD4, S100A2, SACK1B, ACER2, RHOC, CPT1A, SUV39H2, HAP1, ZNF12, SMPDL3A, KREMEN1, ITGA1, BCL7A, ISOC1, ZNF442, DUSP15, GRPEL1, TAOK1, KRT34, SOS1, TXN, GSTM1, PPA1, ZNF17, HMCN2, STK36, HPGD, FOXC1, UNC5A, TUBGCP2, LZTR1, VANGL1, DUOX1, KDM5B, KCNK1, HNRNPD, CENPF, MAL, CD274, FBXL14, KRTAP21-1, MCCC2, SPDYC, KLK4, CD82, ZSCAN5A, CRTAM, DECR2, ZNF836, GSDMB, SLC46A1, SOX13, MAPK6, DSG3, MAZ, FNDC3A, FBXO2, CCNC, DTNB, ARHGAP12, ARHGEF16, CGN, GPX3, KRTAP10-2, NPIPB15, KRT13, COL13A1, BRWD1, KRT18, TUBG1, RAB27B, ZC3H12A, GRHL1, TOR1AIP1, EML3, KRTAP12-2, ZNF211, RNF122, IRF2BP1, SAMD8, MAPK1, TRIM2, CTBP2, MAP7D1, PIK3CA, STK40, CPT1C, H4C3, ZNF728, MAP3K10, PRB1, H3C1, ZNF138, ANGEL1, EIF4A1, ZNF222, IRF6, REEP2, ADGRD1, S100A4, PLA2G2F, ID3, LMNB1, SCRN2, S100A7, BIRC3, NFKBIA, ENTPD3, B3GNT2, EXOC3, MEOX1, KLHL27, DLC1, SOCS2, CSF3R, ARSD, PPIA, H2AC6, CEBPB, MAPK7, ZNF555, C1GALT1, RAB5B, NRAS, TSPAN3, CIB2, TRAF3, STOM, FASN, CEMIP, PPIG, LPXN, CBR4, ASPH, HES5, ZNF10, SPRR1B, GSTM3, SLC15A1, CAPN14, PHKA1, MPST, SLC12A4, ZNF480, PLA2G10, CHST12, HSD17B4, PPP2R1A, LSM6, RANBP17, PLXNB2, ZDHHC2, GPRASP3, TRIM24, NRK, ID1, PPP2R5C, EDA2R, COL4A1, SETBP1, E2F4, PRDX3, HINT1, FRMD1, TNFAIP3, ARHGAP29, TJP1, GALNT11, PPP1R3C, GLUD1, DHX58, CCL16, SGK1, KRTAP10-10, HECTD2, AARS1, GALNT3, GFRA1, CLEC18B, KLK11, ABHD17A, PLK1, CHD6, GLB1L, P2RY2, NEK11, ELL3, PLXNB1, LUC7L, BRSK2, GNPAT, ARAP1, SREBF1, UNC119, APOBEC3C, RAB34, ORAI2, MAPKAPK3, ZNF737, PRPF40A, ZNF26, CLK1, PPARGC1B, PPP2R2A, HMOX1, DCUN1D4, TCEAL5, HERC4, BAK1, SAT1, TBL1X, ZNF189, PREP, DDTL, ACLY, HEBP1, LXN, CXCL1, ARRDC3, SMG6, PKP2, TCEAL1, STAM2, H2BC3, JADE2, STAT3, MAML1, ENC1, ZNF585A, PLXNA1, DOCK4, CHST11, FOSB, SCRN1, HLA-C, MAS1L, MBOAT2, HIC2, ZBED8L, AZGP1, ICAM4, CEACAM3, SNX13, EEF1B2, ZNF302, CCL3, CAP1, REPIN1, SMAD4, NEK3, SLC7A11, PABPC3, IQSEC2, MMP13, PPIL1, PLSCR1, FAR1, H2AX, RPL26, H2AC15, A2ML1, CTAGE1, KCTD11, ERLIN1, GNS, H2AJ, RUBCN, ZNF165, SLC35E1, IFI44, HNRNPH1, KRTAP1-3, SMARCAL1, ARL4A, GABARAP, FAM161A, H3C7, ZNF155, RAB3A, CALML5, RAB17, ELF1, ARFRP1, DHX30, DRC10, KRT15, DPYSL2, CSNK1A1, RAD51, DNAH9, ZNF317, CLMN, FMO1, ZNF416, ZNF430, USP35, VPS4A, ZNF20, SLC27A2, CYP3A5, SLC41A2, SPRR1A, PYCARD, NOLC1, USP31, ZBTB16, RAPGEF1, DHRS9, ZNF256, KLHL21, PARP10, PLEKHG2, CYP2R1, RPRD1A, ZNF546, SFT2D1, SEMA5B, LIMK2, KRT14, S100A12, RIN3, HSD17B10, EEIG1, TULP3, LRRC37A2, CLIC1, DDB1, ING1, VPS26A, TIAM2, TMC4, P2RY1, CARD6, SIK3, POSTN, RAB18, TNS3, KLK10, H2AC7, IFNGR2, PLEKHA6, CBL, H1-5, ACADSB, SESN1, PIK3R1, MAFB, MITF, ATXN7, LCE2C, QRICH1, CCL3L3, NFIA, PACSIN2, IRAK1, NFIC, TRIM34, H3C8, ALDH3A2, MAEA, ZBTB5, PRDX2, CRMP1, CHRNA5, STXBP1, CRIP2, AMFR, EGFL6, SCAMP3, MT1B, KRAS, ANXA3, H2BC9, AQP5, RFX1, PYCR2, TUBA1A, FAM117B, PPP1R12A, HAPLN2, TM9SF1, KRTAP5-2, ARHGEF12, CNN1, FBXL15, APOBEC3F, ZNF426, HMGN2, NMNAT1, HLA-DOB, RDH16, COL11A2, ARL8A, ARMCX1, DENND2A, CDKN2C, H1-1, DNAJA2, GSDMA, LYPLA1, UBE2D1, MAGI1, ZNF616, COL16A1, H2BC11, LMTK1, ZNF875, FAM117A, ZNF264, KLF10, CYP24A1, KRTAP10-12, CDH2, SAMD10, ZNF548, COL10A1, SHISA7, MAFF, HNRNPA2B1, ARHGEF18, TOR1B, FZD3, ZNF492, ATF1, LCE1C, CASP1, C4B, PIAS4, JRKL, MAGED1, ARK2C, ARSK, ZNF682, KRT33B, CTTN, HRAS, SP1, KCTD12, ZSCAN21, PLCD4, PRRG1, TOR1A, CDK11A, ZNF641, EFEMP1, MEIS1, HLA-B, ZNF100, NEK2, PRICKLE1, AGO2, NEK4, ENOX1, CBR1, S100A13, AFF1, ZNF85, CARD10, ALDH1L1, FNBP1, SMU1, TFDP1, LRIG1, MMP1, PGAP6, ZNF443, RIPOR1, STX11, SAFB2, EEF2KMT, CCDC34, BBS4, SLC4A11, CSMD1, FRAT1, NEK10, IL17RC, AURKA, CCS, BUB1, ATL2, TMTC1, ANKRA2, SERPINB5, TCEAL2, ZNF614, H2AC17, MAP6, RPL10, MAFA, PPP1R14B, OR10G4, DHRS7B, MYL2, GPRC5A, BIRC2, SPRR2E, ITGB2, RFFL, KLF12, H2AC14, H2AC8, RAB11A, ILK, S100A11, FEN1, GPC1, HACD3, PDK1, ZNF675, KDELR1, SIRT2, WIPI1, ZNF226, IER2, ZNF248, SERF1B, ANO10, ZNF468, LRRFIP1, S100A8, ACAT1, ACAD11, EPC1, ZDHHC16, WDR45, MAPK8IP3, MYO5C, DHFR, FOXD2, FOXL1, ZGRF1, TRIM32, FRS2, USP25, RAB5A, RFLNA, LPP, ZNF497, HDAC7, ASXL1, KLK12, SLC22A7, SERPINB2, ZFP30, VAMP5, AKR7A3, ZNF320, AKR1C3, LTBP2, POLR3G, ALG1, MCF2, USP47, CRYAA, BDKRB1, CDH26, MORF4L1, SERPINB10, LAMP2, ATP2B1, PJA2, GEM, ZNF300, HNRNPU, SCX, CEACAM6, SMN2, ZNF334, GSK3A, NOTCH1, PIM1, FKBP11, GPBP1, GOLPH3, HLA-F, SLC27A1, GAB1, ZBTB34, ZNF223, H2AZ2, MAPK15, HYAL3, RTL8B, HNRNPL, ZNF235, CCIN, HERC1, SLC30A6, RCBTB2, KRT77, NIPA2, TSPAN4, MAPK1IP1L, TBC1D3G, NR1D1, UNCX, NFKBIE, FLG, RIPK1, ZFP82, NUTM2D, DHRS3, VGLL1, STAT1, ARPC1A, ZNF561, RNPS1, KRTAP10-3, ZNF347, NAP1L1, TP53I3, IFIT2, CHCHD3, NAPA, CAPNS1, DNAJC1, OAS1, RAMP1, TEAD1, ZNF658, STX3, PPP2CA, CAPG, KBTBD6, RSRC1, UBE2A, DYNLL1, SEC24B, LFNG, APCDD1, ARL3, MARVELD2, NCOA1, ZNF746, EIF1AX, STXBP5, ICAM3, ZMYM1, P3H1, CPEB3, YPEL3, KLF5, CCNK, SMAD1, RB1, E2F3, EMILIN1, CLIC4, DAPK1, ARHGEF4, PRPF38B, KRT6A, RAB13, FBXO8, ZNF107, ZNF273, SGPP1, PLA2G4C, ZNF250, ZNF610, ABR, SERPINB1, TSPYL1, TAPBP, DHRS7, SLC25A16, NEDD4, PNMA1, EZH1, KRTAP2-1, ZNF528, OTOA, CLK3, ZNF34, ZNF345, CNN3, DNAJC10, ST6GAL1, ZNF134, TP53INP1, AP2M1, ZNF101, MYO5A, LY6E, SLC6A2, ARMCX3, QTRT1, NSMCE3, ARL5C, SLC35A3, CENPE, TCTN2, MRGPRE, HOXA4, CAVIN4, ZNF92, CRABP2, PLCD3, IL6ST, RELA, KRTAP19-7, TRIM28, DSC2, ASAH1, SLC44A2, LTC4S, DBP, KRT31, KIR3DL2, DUSP1, LDHAL6A, ZNF33A, ANKRD29, PRMT1, OAZ2, MED13, ZNF19, FBL, PDE4A, H4C1, ZFP91, STMN1, SYT2, CST5, LANCL2, DAAM2, TPD52, PLCB2, ZNF681, NFKB1, SLC30A2, ECHDC1, CASP10, SIRPA, SEPTIN6, DTNA, ZNF549, BEGAIN, KLK6, USP22, CXCL3, MT1H, CD40, AEN, CXCL2, CARD16, PRAMEF5, CRYAB, DNAJB12, AGBL1, RRM2, ZNF525, LDLR, SLC2A11, ARHGEF15, OAZ1, NFS1, DOCK6, ZNF791, RAB2A, WDR62, SNX18, PDXP, NUDT11, NUP62CL, NEMP1, EPS8L1, PARP4, TSPAN14, ANKRD20A1, ZNF182, DNAH11, PHKG1, ZNF585B, EVPL, AKR1A1, CXADR, KBTBD3, MYO3B, FADS1, IRX2, AQP3, CALCOCO1, RASA1, H4C12, TSC22D2, RBM14, TMED5, GALNT1, PRKCI, SPTBN1, STAM, SYTL3, ARF5, DHX33, SLC44A3, SLC7A5, STX19, TTBK2, PTPN14, BSPRY, VAMP4, FBRS, PHLDA1, ANKRD35, H2AC19, GMPR, STK39, ADGRG6, DDX21, SLPI, HBE1, DIS3L, NFASC, FLNB, SHB, FTH1, TMEM185A, IDE, ACAD9, CCL15, GNB1, FAM156A, CCNA2, TBC1D3B, HOXA2, LMCD1, ST14, CLTA, DDX20, FOS, ATP5MG, CARD11, KLF13, MPZL2, ZKSCAN3, MTHFD1L, SCEL, KHDRBS1, EWSR1, IGSF1, DNAJA1, CAV1, BDH1, SPAG4, SNRPA, ECHS1, ADCK1, ANKRD39, SPRR2F, NPIPB7, NEGR1, DHX36, EMP1, ACTBL2, DCLRE1A, NUDT10, FGFR1, SEMA4D, KIF20A, REEP1, HSPA1L, OTUD7B, ZFAND1, AGPAT5, HOXB2, ATP6V0A1, CHST3, ID2, LCE3C, ARSB, SERINC1, MAP3K2, SAA2, SYNGR3, GOLM2, CDK12, CYB561A3, BEX2, TAF6, SGMS1, HOMEZ, ZNF732, HNRNPA1, SP3, EPB41L4A, ABLIM3, SLC25A11, ISG15, CIAO1, RDH11, ARHGAP11B, GPAM, AKR1B10, IRF5, SLC41A1, SERPINB4, MAGEE1, ANXA5, HIPK1, KDM2A, ZNF141, ARFGEF1, MMP17, ZNF700, PCDHGA8, GSR, ITM2A, CLCN3, SLC7A1, TSPAN15, PEF1, HNRNPC, FAM86B1, ZNF266, DNASE1L1, ZFP42, CLCN5, ANO4, TSPOAP1, ZNF461, SIRPB1, TM2D1, EIF4G1, CHKA, H4C8, USP40, SUV39H1, NBPF14, RUMY1, SLC4A2, KRTAP4-11, PTGR1, AUH, NANOS1, NHS, TTYH1, TUBB3, HCFC2, PLXNA2, ACOT11, KRT3, ARHGAP1, ESYT1, MEF2A, TLE5, HSP90AA1, RBM39, SPNS2, H4C6, WFDC3, FMNL1, RBMS1, ANKRD6, CDC42BPA, IFIT3, SLC22A4, LRCH1, CYP2A13, TUBGCP4, DOCK3, AHNAK, LCE3B, GTF2A1, DIDO1, VAV1, CAMK2D, PAPOLA, HSD17B12, HMX2, GJB3, NAB1, DDAH1, ZNF587, ADAMTS13, KLF6, LCE3E, ZBTB7B, PPAN, DHX29, LRP2, GGTLC1, AKR7A2, KIF18A, PRPS1, KIF20B, H4C2, KRT81, FGD4, NT5DC2, AFAP1, RRP1, TMEM50A, PRB2, DHRS1, CPEB2, ZNF286A, CCPG1, ZNF600, STRN, H2AC4, ZNF543, WWTR1, NR1H3, FBXO34, KCNQ2, JAK1, DHX34, IFNE, GPR107, AKIRIN1, MAPKAPK2, LRP4, YY2, DCLRE1B, PTBP1, MT1A, HES2, FEM1B, GJB2, ZNF429, RBM12, ZFP90, IFI35, SH3BGR, ARID4A, SPSB1, PTTG1, SPRY3, DND1, JMJD7-PLA2G4B, LAMB1, ANP32B, AP3M2, VPS37A, B3GNT8, ZNF267, NPC1L1, HNF4G, ZNF551, EFNA3, GLI1, TRPV2, IGFL2, LAPTM4A, KRTAP19-5, CSTA, CRIM1, SNRPC, PFKFB2, MFSD6, KDELR2, CHD3, PHETA1, TMPRSS11B, BAZ1A, TAGLN2, H2BC15, KLK7, MYL5, CLOCK, PLEKHA3, RHOBTB1, MAN2B1, REL, CDH22, ATP6V0A4, SLAMF7, BTD, PCOLCE, NOP2, CLDN3, NCOR2, NAA15, GNA12, PPP1R14A, C1R, GAS2L1, SLC2A1, BMAL2, PSG1, KRTAP4-12, ENTPD1, HIC1, LCE2A, CALM2, TMEM106B, ABCA12, SLC9A2, RPAP3, ITGA4, SULT1A2, ZBED1, KLK13, PPM1B, SETD2, COL27A1, CSNK1D, IL33R, CAD, ZNF695, CALHM2, HBQ1, NFKB2, PLAGL1, GGT6, BCAR3, LCE1B, NEK1, CDK14, OSBPL10, KIF21A, FBXO27, ARPC5, GUCY1A1, TCEAL4, ZNF479, ZNF254, ARF4, GHSR, ADGRF1, GADD45A, IGSF22, BTBD2, DBF4, SMN1, LGALS9, CDHR1, PSG3, TMBIM1, NDFIP1, GBF1, FAM111A, STEAP2, PRR5-ARHGAP8, ATP1A1, ARL2, SLC35B2, ACAP3, SPNS1, HMGN1, FOXE3, PRRT3, GGT1, TSPYL4, NKIRAS1, UBE3B, PJA1, ZNF57, LEF1, B3GALNT2, NLRP1, F8A1, ITGB4, ANKRD13A, ZNF148, SEMA6B, ARHGEF7, MORN1, CREG1, LRATD1, SLC6A14, KDM5C, SKI, LIMCH1, PLOD2, CHSY1, EIF5A, ABCA13, CAPN1, ZNF486, ANXA2, EPN1, LPAR1, FKBP10, TRIM10, LAMB3, ZNF77, PEDS1, ZSCAN20, HOMER1, CASS4, MCM4, AP1S2, SIK2, FBXW10B, ABCA2, SMAD2, TRIM11, PDLIM2, VAPA, CTTNBP2NL, MXD4, HSPA1A, MYO5B, PCYOX1, DNM2, HLA-DQB1, KRTAP19-1, B9D1, CDC42EP3, CERCAM, IFI27L2, DIRAS1, FGFR1OP2, ITGA5, TMCC1, DDX60, CRYGA, KLK14, ZNF567, ZNF766, EIF4A2, EPHB2, ZNF28, RHOD, ZNF496, EHF, CCND3, H2BC12, KRT16, LCE2B, CTDSP1, YIPF1, SLC2A14, ATL1, RTN3, CUL3, ROCK1, EPS15, RNF111, PCSK5, DHRS4L2, ATAD3A, TNS2, ATG4B, ZNF484, CCNB1, XKR8, IRX1, SIRT6, CALM3, PDIA4, RBMXL1, DRP2, CYP4F12, PDIA5, CRIP1, LUC7L3, METAP2, TMEM63A, HR, ZBTB38, GNAI1, ANKRD11, PRSS27, PCDHGA12, LRRC34, ARHGEF10, ATP5MC2, GAK, NIPA1, TMEM9, MT1E, ATP7A, RGS19, KRTAP5-4, HDAC4, ST6GALNAC4, ARF3, NBEAL1, RC3H1, VAMP3, CSRNP1, PSG5, NACA, HLA-E, H4C11, TLR1, CD209, FERMT2, KRT4, RBM15, ARHGAP10, CRNN, FBXL16, ABHD15, SLFN11, PRPS1L1, USP18, ZNF24, SLC25A5, ZDHHC14, MT1X, COPS6, KRTCAP3, CNPY3, SATB1, KRTAP2-4, TRIM5, BTN3A1, ARHGAP23, DDHD1, CTSL, BCLAF1, MTMR11, SIX4, RAPGEF2, GPR180, SET, P2RX2, CDYL, SLC49A4, MACROH2A1, WASF2, TOM1, B3GNT3, HERC3, ACACA, ST7, LRRC8B, KHDRBS3, HS3ST2, SPRR2G, NT5C, BHLHE40, CTSF, GAPVD1, ZNF212, CDK1, NLRX1, CHADL, NAA10, PSG8, RAB42, GJB4, EHBP1, DYRK1A, ISLR2, ZNF415, NPC1, SVIL, ZNF419, PACSIN1, DCUN1D1, ANP32D, MTMR10, CKAP2, ZBTB33, CLCN1, FST, KLHL2, ZNF615, VPS13C, ZNF583, SLC39A14, NME1, BCAR1, SAFB, GPX4, CNN2, SFXN1, CHPF, CASK, SRRM2, BDH2, SLC27A3, CST3, MAP1LC3A, SCARF1, IGFBP3, NDRG2, CETN2, PTPN5, AXL, ZNF16, CYB5D2, KRT83, PGF, PIAS1, LIMK1, PPM1G, ARNT2, MYL12A, ARHGAP11A, DUSP22, SMPD1, TTL, CEACAM7, ACVR2B, CCNL1, FAM53B, CTSO, NUCB1, KRTAP11-1, SLC1A4, LRRC24, CYP4F2, GRK4, EIF4E, SERPINB13, OSGIN1, KRTAP3-1, SLC36A1, ZNF417, CYB5R1, SAR1A, HOXA6, NFYB, MTRR, SYTL1, TFCP2, CWC27, DHRS12, EXT1, MTM1, PRKAB1, COL4A2, SLC43A1, ANKRD17, DLL1, DDT, ERO1A, DBT, ATP5MC1, RAB40AL, PDIA3, ATAD3B, MBOAT1, USP12, BCL11A, TMEM184B, ABLIM2, GABARAPL1, MAFG, REXO1, CTSZ, DYRK1B, FZD6, ZNF224, EDEM1, CPNE5, ZNF304, IFITM2, ZNF23, RUFY3, ZNF688, LIMS1, H3C3, HUS1, SYT1, PACS1, DNAJC6, CELF1, ZNF808, LAMA2, ZNF433, PMPCB, ADRA1A, KIF3A, PUF60, SLF1, GBP1, GOLGA6L10, SNRNP40, H2AC12, PLEKHH1, YPEL2, ZNF180, CDK10, ELK3, LDOC1, THUMPD2, CORO6, AFAP1L1, NBPF15, MT1M, ABHD14A, GOLGA6C, LRRC8A, SMARCA2, CBX1, DDHD2, LEPROT, STK10, SLC9A1, TGFA, KCNC3, RAD54B, RBMX, RBM23, VSIG10, THAP2, HMX3, RETREG2, HMGB1, APOL2, MEGF11, FBXW2, SPRR2A, VARS1, KCNF1, CDC25A, MAP3K7, SCAMP2, CBX3, FOXO1, ZNF575, ELAC1, ARHGEF1, ADGRD2, NFIB, SOCS5, DPP8, ELOA, DYNC1H1, ZIK1, ABCG1, ZNF649, MDC1, E2F2, HNRNPK, SLC16A1, RUFY1, PLEKHA4, MYADM, SIAH1, VDAC1, KRT6B, KLF1, CEBPA, FCHO1, FHL2, ZBED8, ELK1, HOXA7, PLCB3, FZD1, MYBL2, LILRA1, SERPINB3, NUCLEOLIN, DCUN1D2, CORO1A, PPIB, SENP1, REEP4, GPR132, DHCR7, ENAH, NRBP1, VPS33A, HNRNPCL1, CEPT1, AKAP12, KPNA4, AGBL5, XK, BRAF, ST3GAL1, RNF215, HLTF, MTA3, CCDC102A, KRTAP20-2, PKN2, LTA4H, CMTM8, STRADA, UBQLN1, IGFN1, ODF2, INAVA, ZNF383, ARID1A, H1-3, ZNF701, GSTT1, DMWD, IL13RA1, TBX10, ZNF605, GLB1, KLF3, FOXD1, PCDHA5, LRBA, IL1R2, PKN1, ALPP, EBP, RPS6KB1, MICALL1, IL20, KIF13B, HPRT1, COX7A1, DDX1, ARID1B, ZNF765, HS3ST1, ASAP1, CSTF1, ZNF281, HCFC1, IFI27, HES1, PLCXD1, SCN2B, SH3GL1, OGDH, CHST2, RAB11B, NARF, SESN2, DEF8, CLDN14, H1-2, ARMCX2, PPP1R3D, KIF13A, IFITM1, ZNF14, LCE2D, ZNF580, ARHGEF10L, IGSF9, NME3, DDX11, NR2F2, IMPDH1, ALS2, NFYC, MAN2A2
Column: pcbi.1004256.s023.xlsx-r_0_6-Gene1

Paper: PMC4422705 (part 3 of 7)
